Paper: PMC13746114
Gene lists read by software from the paper's tables and supplementary files (Rummagene). Names were converted to human gene symbols, whatever the organism studied; row order is not kept.

Column: v1.xml-TABLE_2-Gene
Genes (6): FAP, IGF1, MMP9, ITGA4, CRABP2, GAPDH
